Paper: PMC7245838
Source: Rummagene, which extracts columns of genes from supplementary tables. Genes are given as human symbols even where the study used another organism, and not in the table's order.

Column: 12885_2020_Article_6741.nxml--Gene
Caption: analysis was conducted to obtain the independent prognostic feature genes. As shown in Table **2**  The list of independent prognostic feature genesKCNJ15SLC24A4ASPAREM1SCARA5LANCL3CPA6TRH
Genes (8): ASPA CPA6 KCNJ15 LANCL3 REM1 SCARA5 SLC24A4 TRH

Column: 12885_2020_6741_MOESM1_ESM.docx-0-Gene_Symbol
Caption: This study was carried out as showed in Fig. **1**  Additional file 1: Table S1. The list of differentially expressed genes between metastatic and non-metastatic osteosarcoma patients in training dataset was displayed. Table S2. The list of differentially expressed genes between high and low risk groups in training dataset
Genes (341): ABAT ABCA10 ABCA6 ABCA8 ABCA9 ABCB1 ABCG5 ABTB3 ACE2 ACOT12 ACSL6 ADH1A ADH1B ADH1C ADH4 AKAP14 AKR1C2 ALDH1A3 ANXA3 APOB APOF AQP3 ASCL1 ASGR2 ASPA ATP6V0A4 AVPR2 BAMBI BBOX1 BCAS1 BFSP2 BLK BMP8A C10orf67 C17orf78 C1orf167 C1orf94 C4BPA C4BPB C9 CA3 CA6 CALCR CAMK2N2 CAPN13 CAPN9 CASR CCDC42 CCL11 CCL17 CCL20 CCL22 CCR3 CD19 CD1C CD1E CD207 CD38 CD79A CDH26 CEACAM4 CEBPE CFAP92 CHL1 CHRD CLDN1 CLDN16 CLEC1B CLIC6 CMYA5 CNGB1 CNNM1 CNTN2 COL10A1 COL4A3 COL4A4 COLEC10 COX8C CPA6 CR1 CR2 CREB3L3 CREG2 CSF3 CST2 CXCL6 CYP11A1 CYP7A1 DEFB1 DGKK DHH DISC1 DKK1 DKK2 DLGAP2 DMRT3 DNAH17 DNAH5 DNAH9 DOK6 DPEP3 DSC1 DTX1 EFHD1 ELOVL3 EPHA10 F2RL2 FA2H FAM43B FBP2 FCER1A FCER2 FCRL1 FCRL2 FCRL5 FGF20 FGF5 FNDC5 FNDC7 FOXJ1 FOXL1 FSD1 FUT2 GABRP GAD2 GCKR GDF6 GDPD4 GFRA1 GHRL GPBAR1 GPR18 GPR55 GPR62 GPR82 GRHL1 GRIK2 GRIP2 H3C2 H3C8 HAL HCN1 HIPK4 HNF4A HP HPSE2 HS3ST4 HSH2D HTR3A HTR4 ICAM3 IGF1 IGF2BP1 IGFBP1 IGLL1 IL12RB2 IL1RAPL1 IL4 ILDR1 INSL3 IRF4 IRX1 IRX2 ITGA10 ITGB8 KCNG2 KCNH1 KCNJ1 KCNJ15 KCNJ6 KCNK15 KCNQ5 KCTD16 KLF17 KLHDC8A KREMEN2 KRT17 KRT19 KRTAP5-10 LAD1 LANCL3 LCN2 LHFPL1 LIF LILRA2 LIPC LIPH LPA LRAT LRFN5 LRG1 LRRC43 LRRTM4 LTC4S LTF LYPD3 MAL MAPT MED12L MEP1B MFRP MGAT4C MIXL1 MLC1 MMP13 MMP27 MPO MS4A1 MT1A MT1F MYH13 NAT8 NCR1 NDP NFE2 NGFR NPFFR1 NRG3 NTSR1 NXF3 OLIG1 ONECUT1 OR2L13 OR2W3 P2RY12 P2RY13 PADI4 PAGE2B PAH PAX9 PCBP3 PCK1 PI16 PIGR PKHD1L1 PLA2G2A PLA2G5 PLAC8 PLEKHA6 PLEKHB1 PLP1 POLR2F POU1F1 POU2AF1 PRKCZ PROK1 PRPH PSG4 PTPN5 PTPRN PTPRZ1 RAB25 REM1 RFX4 RIPK3 ROPN1L RPL3L S100A14 S100B S100Z SAA1 SAMD12 SCARA5 SCN7A SCTR SERPINA5 SERPINF2 SERPINI2 SGCG SGIP1 SGPP2 SH2D1B SH3RF2 SHANK2 SIGLEC11 SIGLEC8 SLC13A3 SLC16A4 SLC16A8 SLC1A6 SLC1A7 SLC24A4 SLC26A9 SLC28A1 SLC39A12 SLC44A5 SLC4A9 SLC6A13 SLC7A4 ST6GALNAC1 STK31 STX19 SV2C SYN3 SYNGR4 SYT16 TCERG1L TCF21 TCF23 TDRD10 TDRD9 TEKT1 TEKT3 TF TFAP2A TGFA THPO TIMD4 TIMP3 TLR10 TMEM108 TMEM74 TMPRSS13 TNF TNFRSF13B TNFRSF17 TNFRSF8 TNNI3K TNNT1 TNXB TPH1 TRH TSKS TTLL9 VIT WNT1 WNT10A WNT2 WNT2B WNT4 WNT7B XKR4 XPNPEP2 ZBP1 ZBTB32 ZDHHC19 ZDHHC23 ZNF208 ZNF423 ZNF536 ZNF541

Column: 12885_2020_6741_MOESM1_ESM.docx-1-Gene_Symbol
Genes (613): AANAT ABCA10 ABCA13 ABCA6 ABCA8 ABCA9 ABCB1 ABCB5 ABCC11 ACR ADAM21 ADAM28 ADAMTSL2 ADAMTSL3 ADCY4 ADCYAP1R1 ADRB1 AICDA AJAP1 AKR1D1 AKR7A3 ALDH1A3 ALDH1L1 ALOX15 ANKK1 ANKRD22 APOL5 ARG2 ARHGAP27 ARL5C ASCL2 ATF7IP2 ATP1B2 ATP8A1 ATP8A2 AVPR1A AVPR2 B3GAT1 BAIAP3 BARX2 BBOX1 BCAS1 BCL11B BCL2L14 BIK BMP6 BMP7 BMP8A BMPR1B BTLA BTNL2 C16orf54 C1orf94 C22orf15 C4BPB C9 C9orf50 CA12 CA9 CABP4 CACNA1F CACNG8 CALCR CALML6 CAPN12 CAPN9 CARD11 CBFA2T3 CCDC33 CCDC42 CCK CCL16 CCL17 CCL19 CCL22 CCL24 CCL25 CCR2 CCR4 CCR5 CCR7 CCR9 CD19 CD1A CD1B CD1C CD1E CD2 CD200R1 CD207 CD244 CD38 CD3E CD3G CD5 CD6 CD79A CD79B CD8A CD96 CDC50B CDH18 CDH4 CDH6 CETP CFAP92 CH25H CHAD CHI3L2 CHL1 CHRDL2 CHRM1 CHRNA4 CHRNA5 CHRNA6 CHRNA9 CHST6 CHST8 CIB3 CIROZ CKMT2 CLDN20 CLEC10A CLEC12A CLEC1B CLEC4C CLEC4F CLEC9A CMYA5 CNTN1 CNTN2 COL4A4 COL9A1 CPA4 CPA6 CPAMD8 CPEB1 CPLX4 CPN2 CR1 CRHR1 CRHR2 CRIP1 CRIPTO CRLF1 CRYBA4 CRYBB3 CSRP2 CST2 CTRC CX3CR1 CXCL9 CXCR3 CXCR6 CXXC4 CYP11A1 CYP17A1 CYP26B1 CYP2C8 CYP3A43 DACH2 DACT2 DAPP1 DBH DEFB1 DEGS2 DENND1C DERL3 DHH DISC1 DKK1 DKK2 DLEC1 DNAH11 DNAH3 DNAJC5B DNASE1L3 DOC2B DOCK8 DPEP3 DSCAML1 DTNA DTX4 ECEL1 EDAR EFHC2 ELAVL2 ENTPD8 EOMES EPB41L4B EPHA10 EPS8L1 ERBB3 EVPL EYA4 FAM3B FAM43B FAM78B FASLG FATE1 FBXL16 FBXO2 FBXO47 FCER2 FCN2 FCRL3 FCRL6 FGD2 FGD3 FGF18 FGF5 FGF9 FLRT1 FOXP3 FUT1 FUT7 FZD10 GABRG1 GABRP GADL1 GAL3ST2 GALR3 GBX2 GDF5 GDF6 GDPD4 GFI1 GFRA1 GFRA2 GHRL GIMAP5 GIPR GJB2 GLIS3 GLRA3 GP1BA GPBAR1 GPR141 GPR143 GPR17 GPR171 GPR174 GPR18 GPR31 GPR55 GPR82 GRAP GRAP2 GRB7 GREM1 GRHL1 GRIK3 GRIN1 GRIN2A GRIN2C GRIP2 GRM1 GRM4 GZMH GZMK GZMM H1-3 H2AC7 H3C3 HAO2 HDGFL1 HES5 HLA-DOB HMX3 HOXB9 HPN HPSE2 HRC HS3ST2 HS3ST4 HS6ST2 HSH2D HTR2A HTR7 IBSP ICA1 ICAM3 ICOS IFNG IGSF10 IL12B IL12RB1 IL12RB2 IL18RAP IL21R IL27 IL4 INHA IRF4 IRX2 ITGA8 ITGAD ITGAL ITGB7 ITK IZUMO1 JAKMIP1 KCNC3 KCNIP2 KCNJ10 KCNJ15 KCNJ9 KCNK5 KCNN3 KCNQ3 KCNT1 KCTD16 KIF19 KIF25 KIR2DL3 KIR3DL2 KIRREL3 KLK14 KLK4 KLRD1 KLRF1 KMO KRTAP5-10 KY L1CAM LANCL3 LAT LAX1 LEP LGR6 LHX4 LHX8 LILRA2 LILRA4 LIPH LMX1B LRFN5 LRRC15 LRRC38 LRRC8E LRRTM2 LTA LTC4S LTF LY9 MADCAM1 MAFA MAL MAP3K15 MAP4K1 MAPK15 MAPT MATN4 MCF2 MCOLN2 MED12L MEGF11 MEOX1 MFRP MGAT3 MLPH MMP10 MMP13 MMP25 MMP27 MOG MOV10L1 MPPED1 MS4A1 MST1R MUC6 MYCN MYH15 NAPSA NCR1 NCR3 NEK10 NEU4 NEUROD2 NGEF NGFR NHERF4 NOVA2 NPAS3 NPFFR1 NPPA NPY1R NR0B1 NR1H4 NR5A2 NRG4 NTNG1 NTNG2 OBSCN OGDHL OIT3 OLIG1 OMG OPN4 OR1L8 OSTN OTX1 P2RX5 P2RY10 P2RY12 P2RY13 P2RY14 P2RY8 PARP15 PCSK6 PDE6C PFKFB1 PHEX PHOSPHO1 PI15 PI16 PIK3CG PITX2 PKLR PLA2G2A PLA2G2D PLA2G5 PLAAT2 PLAC8 PLCG2 PLCXD2 PLD4 PMFBP1 PNLIPRP3 POMC PON3 POU2AF1 PPARGC1A PPFIA2 PPP1R16B PRG4 PRKG2 PRL PRND PRRG3 PRSS21 PRSS8 PSD4 PTPN5 PTPN7 PTPRN PYHIN1 RAB37 RAB3B RASGEF1A RASGRP1 RASL10B RBM24 REM1 RGS6 RHPN1 RIC3 RIPK3 RNASE13 RNF151 RPA4 RPRML S100A14 SAMD3 SARDH SBSN SCARA5 SCML4 SCN7A SCN9A SDK2 SELP SEMA3E SEPTIN4 SERPINA10 SFTPD SGIP1 SGPP2 SH2D1A SH2D1B SHANK2 SIDT1 SIGLEC11 SIGLEC8 SIRPD SIT1 SLA2 SLAMF1 SLAMF6 SLAMF7 SLC12A3 SLC16A10 SLC16A4 SLC16A8 SLC17A7 SLC1A7 SLC22A2 SLC24A4 SLC28A3 SLC2A12 SLC35D3 SLC35F3 SLC4A9 SLC5A9 SLIT1 SLITRK1 SMOC1 SNAP25 SOX8 SP140 SPATA18 SPATC1 SPDEF SPIC SPN SPOCD1 SPTA1 SPTBN5 SRMS ST6GAL2 ST6GALNAC1 STX19 SUCNR1 SULT1A2 SULT1C2 SUMO4 SYT15 SYTL1 SYTL5 TAFA2 TAS2R10 TAS2R4 TBC1D10C TBX21 TDRD10 TDRD9 TEKT4 TESC TFCP2L1 TFEC THPO TIGD3 TIMD4 TLR10 TLR8 TMC4 TMC8 TMEM108 TMEM130 TMEM52 TMEM74 TMPRSS13 TMPRSS3 TMPRSS9 TNFRSF13B TNFRSF17 TNFSF14 TNXB TPH1 TPO TPTE2 TRAF3IP3 TRAT1 TRDN TREML2 TREX2 TRIM17 TRIM63 TRIM9 TRPC6 TSKS TTC16 TTLL2 TTYH1 TYRP1 UBASH3A UBD UNC5A UPB1 UPP2 UROC1 USP6 VIP VNN1 VNN2 VSNL1 VWA2 WFIKKN1 WFIKKN2 WNT1 WNT10B WNT2 WNT2B WNT4 WNT7B WNT9B XCL1 XCL2 XCR1 XG XK ZAN ZAP70 ZBED2 ZBP1 ZBTB32 ZMAT4 ZMYND12 ZNF396 ZNF423 ZNF683 ZNF80 ZP1
